Paper: PMC6034444
Gene lists read by software from the paper's tables and supplementary files (Rummagene). Names were converted to human gene symbols, whatever the organism studied; row order is not kept.

Column: CC-053-C6CC08797C-s002.xlsx-R10K8_MCF7-Unnamed_13
Caption: Click here for additional data file
Genes (2494): ESRP2 MGST1 SEC22A MTA2 SNRNP40 PHB1 EEF2 GLG1 VPS33A LARP1 IRGQ MDH2 RPL34 LMNA SNRPF RPL23A GPS1 IAH1 TRMT112 PLS3 PYGL HSD17B12 LIG1 DOCK6 CCDC43 HEATR5B HADHA ARFRP1 PLS1 SLC1A5 PLOD3 CCDC22 SF3B1 MT-CO2 TAGLN MKI67 MRPS30 PFDN6 TACO1 ANXA1 TXNDC12 UTP15 FAF2 NAA15 RBM39 DYNC1I2 PBDC1 NUDT21 HSPBP1 MCTS1 CCAR1 EXOSC8 PIMREG PTGFRN ANXA4 SEC23B TMOD3 PSMB3 MYH9 HNRNPM ASMTL NGDN CHCHD3 FUBP1 NUP35 GNL3 ATP6V1C1 RAB3A ACTR10 APEX1 SNRPD1 GLUD1 TGOLN2 TPD52 METAP1 EXOC2 TRIM28 MRPL14 TRIM25 HIKESHI PAFAH1B2 TRMT10B RPL13 TPT1 PPIB INTS3 SNRPC GPX4 TATDN1 NAA38 UBQLN4 HEATR1 NFKB1 YBX2 NDUFA8 PPA2 LASP1 KDM1A CBX1 TMEM97 ANXA3 ARF6 ECPAS NEDD4L ACADS LSS ARL6IP4 GATD3 NDUFS3 PIP4K2A USP7 LDHB UQCRQ DPY30 LYPD3 HSPH1 MISP TUBB4A ERG28 ERGIC2 RPRD1B CHUK LYPLA1 PTBP1 AGR3 MCM3 RPL30 GMDS H3C15 TUBB3 SRP19 TCEA1 RBM12B GRWD1 HMGB1 VAMP7 TPM2 SRSF3 SDF2L1 FEN1 SYMPK PPP2R2A FSCN1 CHMP2A PSMB2 LDHA STMN2 RBM28 ACP1 CHLSN TIAL1 NRBP1 DYNC1H1 UCHL5 COPB2 MRPL47 YBX1 USP15 GART DENR UBR4 TOM1L2 RPS3 RBM12 ALG5 H1-5 ABI2 PRKCD OSBPL9 COIL SEC22B COPZ1 ATP5PB LRPPRC NCLN GNAQ H3C1 ZFPL1 ARHGAP1 HSPA2 CPSF6 ITGB6 DLGAP4 ERH ATP5MK RAB7A NUCKS1 CCT2 DPM1 MKKS NPEPL1 PGP GSR PCBP1 FABP5 RAB1A SYNJ2BP PHPT1 PWP2 IPO4 MRPL24 STAT3 ACO1 NDUFV2 BTF3 TBK1 LARP4 ERN1 RPS6 UBA2 ANXA2 HEXB PUF60 DNAJA3 NPC2 XPO1 MYBBP1A HARS1 SRSF7 FUCA1 PPP6C CRKL RPS14 SLC27A2 RPL9 SQOR SSH3 SLC12A9 PUDP DTYMK CTPS1 MANF RAB2A PALS1 ROCK2 SNX6 STX6 HNRNPAB RDX PRKAR1A SPRYD4 STX7 IER3IP1 ALG1 MESD SNX2 ALDOC HPCAL1 ARPP19 RPA1 GNS BTF3L4 PNN SRP54 FKBP3 MTREX CNIH1 LXN NFIC ANP32E BAZ1B NUDCD3 ALDH5A1 EIF4E SPCS1 GABARAPL2 CCT7 MAGED2 DNAAF5 MVK EDF1 VASP ARMC8 RAB5C PIP4P1 EIF3J OXSR1 POLE4 DHCR7 ALB PSMA6 GLYR1 BID IST1 GSPT1 PHF5A RSU1 PSMD5 PNKP DCPH1 COPS3 NAGLU COASY UQCR10 GAPVD1 MAPK15 KRTCAP2 RAP1B CCS SFPQ TACSTD2 RMND1 MCCC2 BZW1 CYB5B ALAD PRKRA ACOT7 MTPN EIF3K NAPA RPS11 PEX13 PDCD6 CTNND1 NCAPG VPS45 MRE11 CDV3 RPS4X LSM5 EIF2A S100A11 PAWR PRMT6 DCTN2 RPL19 EDC3 FLOT2 DAD1 PDAP1 NDUFB6 ITPR1 RARS1 PCBP2 THOC2 CYC1 GIGYF2 SEPHS1 DHX36 EPS15L1 IDI1 CLTA GSTM3 PRORP SF3B2 PSMB7 PTGES2 EIF3M KRT80 TPM1 FHL1 NHERF1 SMARCA5 PPT1 PLAA NTMT1 PGLS CTNNB1 STOM EIF4G2 CLIC3 ASCC2 ERP44 USP9X SUCLG2 DNASE2 PAXX MCM4 CRYZ PPP2R1A SLC2A1 PACS1 PDLIM2 MRI1 NNT SEC63 TUBB2B HTT NRDC URB1 ADNP UBE2G1 QNG1 CTNNA2 DRG2 EEF1A2 TMEM14C UBXN4 TCOF1 MAP2K1 NSF LAD1 RRP12 RNF114 CYRIB PKIB CLIC4 ZNF185 PCP4 MYEF2 NDUFS4 LAMTOR1 RPL28 NFYC GIPC2 ALDH16A1 CDC73 HOOK2 FIP1L1 CKAP4 OTUD6B COPS8 LRRC1 RFC2 FUS CTNNA1 DYNC1LI1 NANS GSKIP SIN3A RPS5 MAPT PTRHD1 LMAN2 PRDX3 SLC25A6 GCSH NUDT5 MATR3 OCIAD1 PABPN1 CHD4 GLRX3 GBA1 FXR1 LMNB2 ATP2A2 MMS19 AKR1C3 NDUFA9 SF1 SEC31A CMBL KLHDC4 EIF5 CPT1A RTRAF CFDP1 SMG9 PXN TPM3 ATP5F1C DHCR24 APRT FLNA HSPB8 UBA1 RPL31 MYO1C PSMD13 RPL35A SF3B6 CSNK1A1 SMPD4 GYS1 PARN RPL6 ADH5 ZFR CMC2 AP1B1 KPNA1 NT5C2 TMED1 ENO1 UBLCP1 SNRNP70 SGTA LPP PRDX1 U2AF1 MRPL28 MAD2L1 OGT PDCD10 STUB1 HINT1 TRMT6 STRAP MYG1 CORO7 RO60 PAK2 PPP4R3A DHX38 IPO5 BUD31 RAC1 TCAF1 CUL2 PPL UQCRFS1 TALDO1 RAB5B MTCH2 TWF2 DNAJC2 NDUFS2 UBA6 PABPC1 API5 EWSR1 DDX39A SDR39U1 DCTN3 ANP32B COL3A1 COG3 RB1 ATXN2L XPOT POLE3 RPL35 SMCHD1 SNED1 ME1 NOP56 CTU2 BCAM LTA4H OPA1 PGM2 PCMT1 BABAM2 PGM3 NUP62 FAM162A NDUFA6 MTDH AP2B1 ARGLU1 SSRP1 RANGAP1 RAB1B DNMT1 FASN RBM17 SDHAF2 MRPL49 NSUN2 COPA HSPA4 TM9SF1 TSFM PMPCB KDELR2 SLC12A2 NIT2 PPP1CB ESRP1 MRPS28 SDSL UBAC1 ERLIN1 SH3GL1 GAPDH NUP160 RPL27 ITGB1 KPNA2 NIBAN2 ARFGAP2 NEBL SNRPD3 ATP5F1A ANAPC7 SLC25A10 GNPNAT1 FBLL1 RPL10 CMAS PTPN1 OTUB1 FDX1 METTL1 NUP50 MRPS14 ARMC10 NDUFA7 TUBAL3 PMPCA HINT2 MRPL44 GAA PPP3R1 ARF4 PDCD5 LUC7L3 SLC25A24 G6PD ATG4B ARL3 SERPINB1 TOR1A EPCAM PIR NDUFV1 XPNPEP1 SERBP1 MOB1A CRABP1 LSM4 NCAPG2 CPPED1 ACTB DNAJA2 ARRDC1 PEX11B ZNF207 SCARB2 SH3BGRL NARS1 FARSA RBM27 NOP58 SLK FTSJ3 CAD TSEN34 RNASET2 GLTP ADISSP CPSF1 CETN2 TIMM8A EEF1D AGAP3 NR2F2 USP32 HAGH RAP2C MRPL38 DNM2 ZC3H14 TOMM20 CNOT1 DDX27 NPM3 PRPF40A U2SURP COMT CHERP FAM120A PGAM1 MAGT1 CDC5L DDX47 SH3GLB2 NOL3 PFDN4 ALDH1B1 QTRT2 TAX1BP3 HEBP2 ATP5ME MPG EMC3 TOMM5 SRP68 ALYREF SAR1A AKT1 DNPEP RPS19 ZC3H18 GNAS COX4I1 RPL32 NMRAL1 CASK RBX1 GTF2E2 UGP2 ZNF248 HECTD1 PELP1 TMED3 EEF1E1 UAP1 HYOU1 GFPT1 ANXA5 UBXN1 HNRNPL LAGE3 RIC8A ATP13A1 SON RPL7 CS WDR82 TCP1 RRM2B TFG CALU AHCY HSPD1 TRIP13 PFKM DHRS7B NCKAP1 ATP6V0D1 IMPDH1 HP1BP3 CHMP4B PSMC4 ARL2 IMPDH2 PIN4 ACTR3 COX5B MYH10 SYNE1 PSME3 SLC25A29 COPG2 HSP90AB1 RPS25 HNRNPUL1 COG5 NOLC1 RECQL ENSA NOL6 RPL17 COPS4 ASPSCR1 ACBD5 BOLA1 CKMT1A EIF2B5 ELAC2 TMX1 RPS18 IGF2R CAST HSPA4L CELSR2 YARS1 SMARCB1 ZMYM3 CDH1 LAP3 ACBD3 RANBP2 DSG2 MOB4 RBBP7 HTATIP2 CAND1 HSDL1 MRPL4 EMC7 CD151 OTULIN MIF UFD1 LGALS3BP UQCRB NUP210 HEATR6 CASP6 SEC23IP POR MSH6 PRDX4 SEC24C SLC29A1 YAP1 ARHGDIA SYPL1 WASHC5 PCNA VPS35 SMARCD2 PSMD14 UNC45A CTBP1 NDUFAB1 DAG1 NUMA1 SCP2 TFF1 NUDC ORC2 CLINT1 KPNA6 ATP1B3 GNAI2 PAPSS1 PSMD3 MSH2 NUP214 GRHPR NUCB2 FXN ELAVL1 HNRNPH3 PBXIP1 PRPF31 PRXL2A EZR NOL7 SLC7A2 ACTG1 LLGL2 GPRC5A BCAP31 PLEC PITPNB HNRNPA1 ADK RTN3 HS1BP3 HMGB3 STT3B CPSF7 HSPE1 GON7 PPP2R5C MBNL1 GTF3C1 SLC25A5 SLC39A7 IDH2 MRPL21 MGMT ARID2 YWHAB PFDN5 H1-4 SERPINB6 DYNC1LI2 YWHAE ATOX1 HSD17B4 UMPS MARCKS ALDH6A1 METAP2 CHMP3 PGR PTPA PPIA PGRMC1 SUMF2 NELFCD GLO1 ARPC1B PSMB6 STK26 DDX52 SCAMP3 MRPS35 KRT8 NDUFC2 NUDT4 CRNKL1 SRSF5 KTN1 ARIH1 TKFC HEBP1 CZIB NR2C2AP NUCLEOLIN AP1S1 PSMD12 ACSL3 STAT2 PTPMT1 MRPS9 PRRC2A RPE LUC7L PCNP ETFA SRP72 LACTB2 GALK1 MT-CO3 TJP1 NOC4L TPD52L2 RAB21 RCN2 NOP10 RIDA TXNL1 GRPEL1 CCT3 SNRNP200 RBM14 PNPT1 SLC38A1 CSE1L ACACA EPRS1 RPS15 TMEM245 TXLNA CHAMP1 SLC27A3 MBOAT7 CDK4 RAB5A AIFM1 RPS3A TOR1AIP1 YBX3 NT5DC2 FKBP5 PUS7 EIF4EBP1 ARL6IP5 YWHAH NAB2 BRI3BP HNRNPUL2 ZNRD2 AACS SRPRA STAG2 VAPA NUP93 ARL1 SEH1L NFU1 CAPS PYURF FMR1 GNA13 ATG3 CC2D1A OSTC H4C1 NIT1 H1-10 CDK1 HSPB1 NRCAM ESD AGPAT1 CYCS BUB3 GADD45GIP1 CSDE1 ALDH4A1 PSMA1 RAP1GDS1 EIF1AX USP5 CRYZL1 BZW2 OGFR RFC5 CTTN TPM4 CCT4 NELFB ATP6V1E1 GET3 PSIP1 RRAS2 TTLL12 GSS RAE1 SERPINH1 FAH SPC24 PRKAG1 NSFL1C PTPN11 IDH3A CNOT2 VAMP8 HSD17B10 SRPK1 S100A14 RBM42 DHFR UAP1L1 FLNB PGAM5 SNX4 DNM1L DDX10 GBE1 S100A10 GOT2 UBE2L3 GFRA1 COG6 ACAT2 DLST SELENOI DOP1B OAT IPO11 PUS1 ABI1 SPAG7 DPYSL2 RUVBL1 TSLIG3B VPS37C LMNB1 NOP16 RPS15A HSP90B1 DHX16 GLS TRIM33 ACTR2 DHRS4 USP8 DEDD2 PDLIM7 RAB3D RPN2 HSP90AA1 SPR AP3D1 SFXN3 CIAO2B IDH1 YIPF4 PDXDC1 STRN CD2BP2 HMBS NCSTN SEC16A SMC3 BCS1L POLDIP3 PSAP IDH3B GMPR2 TUBB6 CAPG VCP DDX6 LNPEP USP39 SCAMP2 PPAN PSMD4 UTP4 RPL3 NME2 ARF5 COX7A2 SDHB EIF1 MTMR14 ISG15 VPS26B VMP1 EIF4H LARS1 SHMT2 KHDRBS1 KARS1 GMFB UBE2N FAM91A1 GTF3C4 DHRS7 BCAS1 EMC8 BCLAF1 TXN MT-CO1 CMSS1 GSTO1 SCAMP4 TMED5 NAP1L4 ALKBH5 AP1M2 DDX46 ABHD10 TOMM6 NUP37 TTC1 VTA1 GLRX5 KDELR1 CNIH4 SRRM2 PSMB1 PMM2 FXYD3 FBP1 CD81 NT5DC1 PPP6R2 SNX3 ZRANB2 PRKCSH PPP3CA SSR4 RTF2 TMBIM6 UBL5 UTP14A GUSB HSPA5 FLAD1 HNRNPD TK1 EPS8L1 MOGS HDDC2 TRIR SRP9 PARP1 RSF1 REEP6 WDR43 AFG3L2 YWHAQ MYDGF WBP11 ZMPSTE24 DERL1 TSNAX CACYBP PSMG1 KYNU GCN1 VCL CSRP1 TUBB4B LSM3 PDIA3 ARPC1A INPPL1 DCUN1D1 NEDD8 CCDC47 DDX18 ARHGEF2 EIF2B4 TBC1D24 CSNK2A2 GET4 ORMDL2 RBM8A UBQLN2 ORC4 KRT10 SKIC8 ECH1 MARS2 SEC61B CNOT12 WDR12 ENO2 DDX21 RAD23A SYNGR2 THEM6 RPS24 PRPSAP2 HACL2 PSMD9 SPTBN1 LRRFIP1 COTL1 PDXK PPP6R3 RPN1 POLD1 EIF4B AASDHPPT ABCF1 COX6C CPSF2 RRM2 GNB2 RRS1 PLCG1 IMMT RAB6A PDS5A PITRM1 CLN3 CEP164 MYO18B OGFOD2 CAPN1 PLP2 PFKL EXD2 TUFM CD99 GTF3C2 TUBB2A H3-3A HNRNPA3 RAB27B BLVRB PDCD6IP VPS29 TMEM205 CIAPIN1 P4HB ACADVL EXOC4 COG7 GSN CARS1 PLIN3 AP3B1 PLCH1 RPL5 RPP14 PRDX2 GDI1 DHX15 CDC42 PSMD11 SOD2 THOP1 TBL2 EIF3E HSPA8 CORO1C CBS UBAP2L MPDU1 SPPL2A HADH PAF1 RBM7 RPIA HSBP1 NAA10 SEC24A CPNE3 ATIC CHMP2B RPL22 RMDN3 NDUFS8 CMPK1 SRRM1 ANXA11 CTPS2 HDGF WDR11 ACAT1 MOV10 ARAF TOP1 S100A13 PSPC1 VPS51 HNRNPR ARCN1 PPP1R10 PTPN6 KATNAL2 RPA3 NFKBIE TUBA1C TIMM50 YKT6 LSM14A CD59 EMD STC2 ERO1A IGF1R SMC4 NDUFS6 MTHFD2 TXNDC17 PSMA7 RPS8 SPAG9 HDAC2 BOLA2 UQCRC2 GSTZ1 HNRNPDL ERGIC1 FASTKD4 ATG9A DERA ESYT2 PSMC5 PDLIM1 CGN CLDN4 XRCC5 SUCLG1 AK4 NCEH1 NUDT1 CDK2 SSB NAXE DSP UFL1 RPS29 PRPF19 TNPO1 ILF3 TBCD DDX20 SART1 H2AC21 RTTN ARPC3 IPO9 SAP18 NEDD4 FARSB CD63 HPRT1 GRB2 AAAS RPS2 EIF3F TRA2B GLB1 RBMX TAF15 SNRPD2 RABGGTA RPL24 GPD1L DBN1 PSMG2 DYNLT1 UBE2Z GORASP2 TMED7 ACTN4 RPL14 DHX30 F11R ALG13 EPN3 RAB25 IMP3 TOM1L1 ZC3H4 CHRAC1 PHGDH EBNA1BP2 TOP2A SEC23A TMED10 RHOA ILK SNTB2 THOC3 MRPL57 NPM1 WDR18 GLOD4 COPS2 MRTO4 SBF1 ALDH9A1 TIMM13 ARPC5 REEP5 PSMC2 FDPS AK2 FIS1 BCL2L13 FDFT1 JPT1 PDCD11 TNPO3 MRPL15 SMS ORC3 NENF EIF3D NACA ACSL1 UHRF1 MAT2B RPL10A POLR2H ESYT1 RPS20 CAPZA2 WASHC4 COX5A PAPSS2 NUP133 DIP2B RABGAP1 PPP1R7 INF2 DDX24 PES1 DHX32 RPLP2 XRN2 SRP14 STARD10 MRPS23 NDUFA12 SNRPE SCRN1 STOML2 DCTPP1 DNAJC19 MT-CYB KLC1 STAT1 CAP1 SLC7A5 NUCB1 CBX5 GALNT2 MRPS22 NUDCD2 COX20 RCC2 ARL6IP1 TAGLN2 MLEC NUP155 SAMM50 GFM1 STXBP3 TARS1 SLC35E1 BRIX1 RAB43 NME1 PEPD SART3 ACOT13 TMSB10 GHITM RAB8A S100A16 SGPL1 RASEF COPG1 C2orf72 MRPL39 SCYL1 PAIP1 GNL1 PRDX5 NHLRC2 SPG21 EIF3G SNW1 TBCE RBM3 PGK1 NUP107 CLNS1A PEBP1 CTNNBL1 PIGU CBX3 SHTN1 TM9SF2 MCM7 RAB10 C1QBP PEX19 MYH14 GBF1 RANBP1 EXOC1 PSMC6 GOLGB1 HADHB PHAX BCAT2 SUPT16H LMAN1 EEA1 ABAT TMEM258 PPP1CC EIF3I PRMT3 VARS1 RFC4 SLTM EEF1B2 KPNA4 VDAC3 MRPS6 NDUFA10 GOSR2 COX6B1 MYOF IDE SEC61A1 GAK PIK3CA SUMO1 NOSIP M6PR SDHA RRP1 GID8 ABRACL PSMD1 NUBP2 SELENBP1 EIF3A PNPO DIAPH1 NAMPT RAVER1 MRPL40 NAA50 IGSF3 XRCC6 PKM ATP5PD TUBA4A FOXA1 FREM2 RAB35 ALCAM EIF4G1 GLA DDB1 STIP1 PRPF4 DNAJC9 RPLP0 MRPS27 RAB13 PDS5B GNB1 HSPA9 FAM3C RAN ISOC1 MRPL37 NIPSNAP1 ME2 ISYNA1 UFC1 TBCA ISOC2 ZC3H15 PRKAR2A VPS16 ALDH3A2 YWHAG RAB31 SPTSSB COPS9 WARS1 SLIRP SMU1 CUTA DHX40 PRCP MRPS18B ILKAP DBNL SCRIB DEK PA2G4 TRIP6 UBE2K LRRC47 MAVS EXOC5 AIP SCYL2 GIPC1 GAN EIF5B ATP5F1D PSMD2 SLC38A2 CFL1 GTF2I TNPO2 TSTD1 TOMM22 ACOX1 AHNAK2 DBI DDOST PPP2R5D SKIC2 NDFIP1 NCBP1 SRPRB SRRT PSMC3 C1orf35 RPL18A CNDP2 EIF2B3 MYO6 ATP1B1 TSN EVPL SYNCRIP CHMP1A EFTUD2 RPL37A SFN TOMM34 MRPL13 XPO7 L2HGDH H1-0 OSBPL8 RPL7A SUCLA2 PRPF38A RPL36 RPLP1 CCAR2 LGALS1 VPS35L CUL1 DDX17 DOHH WBP2 VAT1 CLPTM1 SMC1A B2M RPL18 NPEPPS LPCAT1 INTS14 CSTF2 FTH1 PRKDC XTBD1 SEC62 EHD1 MT-ND4 LUC7L2 PFDN1 POLR1C OSBP AP1M1 EIF2S3 PCYT1A IVD SNX5 LAMTOR2 BAX MCM2 PPP4R1 HACD2 UBE2H PPOX RPS26 PSMA5 AFDN ITGB4 TBL3 SH3BGRL3 MTA1 AP2A2 COL7A1 MRPL41 TMTC3 ATAD3A RHEB LAMTOR5 EIF2B1 CAMK2D CYFIP1 RIF1 TUBB C8orf82 PIP4K2C GCA RALA RPL23 HCCS RPL38 ACIN1 RPS16 SEC61G ATP5MF FAHD1 NOP9 EIF2S2 ACOT9 PYCR1 PGPEP1 DNAJC5 NSDHL DCTN5 CLDN3 NONO PSMA2 BPNT1 HK1 WFS1 STX10 CDC42BPG SACK1H HNRNPF MT-ATP6 CKAP5 CRK P4HA1 EXOC8 GSPT2 DUSP3 PRKAA1 YTHDF2 NQO1 SLC4A1AP ACAA1 PDIA4 P4HTM ATP6V1A SLC25A11 TMED4 ASS1 ATL3 EMC2 ACTN1 HNRNPC TKT DHX9 CDC37 SLC25A13 CALR PURA SMARCC2 TMCO1 PPP1CA CUL3 PRPF8 DDX54 UBE2C DECR1 KRT1 OCIAD2 ADRM1 SNRPG OGDH ERP29 GDPD3 NDUFB10 HAT1 AP2M1 XPO5 ACTR1A PSMD6 ANK3 ELOC EIF4A1 ATP1A1 CUL4A RPS13 VAV2 EEF1A1 CTSA PSMA4 SNRPA DLD ARL8B ADI1 SURF4 CD9 CDCP1 GRSF1 TOP2B TMEM43 MRPS31 NACC1 HDAC1 U2AF2 FLYWCH2 PRPS2 NUP98 POP1 CDK5 AHNAK ITPK1 AK1 SMARCE1 CA12 CHMP5 KDM3B STX18 RPS9 YLPM1 CCDC6 RAB14 TAMM41 PREX1 PRMT1 UBTF NDUFS5 MSI2 G3BP2 SPTLC2 CISD2 VPS4A FKBP15 PHF6 POLDIP2 PPP1R13L ENOPH1 TOR1AIP2 SND1 MCM6 CAB39 NOP2 RASA1 ATP5MG HUWE1 TSLIG3A CHTOP VPS26A CBR1 PYCR3 CHCHD2 RETSAT MLPH AIMP1 COX17 ABCF3 PSMD8 DAP3 PRKCI SCARB1 DTD1 RTN4 ARF3 ABCE1 NAE1 NDUFA13 DCXR TRA2A BASP1 TST TRAPPC3 PDIA6 SETD3 AP2A1 ACO2 PNP RPL7L1 SULT2B1 OLA1 WDR36 PDCL3 MORF4L1 KPNA3 NIP7 UBL4A MTHFD1L YIPF2 SLC25A3 RRM1 DKC1 SLC25A4 NXF1 TMED2 EIF5A HNRNPA2B1 HIGD2A SET RCC1 CAPZA1 DDX3X SH3GLB1 DSTN CA2 CASP2 ELAPOR1 DDT TAP2 TIMM44 PTTG1IP TPBG CD2AP CAPZB UQCRC1 DHX29 ATP5F1B TFAM CRABP2 ITGAV SLC44A2 BAG6 SKP1 AKR1A1 PSMA3 GOT1 CRIP2 FH WDR77 PARK7 SURF6 KCTD2 PRRC2C RPS27 SRSF1 PICALM USP14 CYB5R3 MYADM TARDBP VTN FAHD2A UGDH ARFIP1 GMPS WDR1 SEC24B MCM5 TCERG1 BAG3 FUCA2 CIRBP UBE2I ABHD12 NDUFA2 NDUFB11 AAGAB TSG101 DYNLL2 UBXN7 CTSL PABPC4 PRPF6 RAD23B AHSG RPL11 EXOC7 PSMD7 HSPA1A G3BP1 PLPP6 UBR5 DPM3 NIFK UBE2V2 DNAJB11 TPD52L1 SLC75A1 DCPS SLC3A2 TRNT1 FKBP4 ALDH7A1 RTCB FITM2 EPHX1 PPME1 MAGOHB KGD4 CCT8 CUX1 YY1 BLOC1S2 SNRPA1 ILF2 LAMP2 LAMTOR3 TPRKB BANF1 RUVBL2 PPIC GGCT OSTF1 HMOX2 EDC4 SRSF9 NDUFS7 UQCRH ATP6AP2 VAPB CSTF3 COPS6 DYNLL1 PCBD1 PAFAH1B1 GFUS ITPA IQGAP3 NDUFB7 CSTB TES DHTKD1 NAPG GMPPA KIF5B BRAT1 MAPK14 SDCBP ACTL6A S100P TWF1 ATXN10 TMEM33 UPF1 APEH VKORC1 EBP TELO2 IWS1 CAT RPS21 ACSF3 STT3A CYP51A1 TLN1 SCFD1 MYL6 SLC25A1 PCYOX1 LSM2 DPYSL5 SOD1 SHPRH COMMD9 AARS1 SPTLC1 IPO7 ATL2 GEMIN5 NDUFB9 PTGR2 STAU1 DRAP1 CNN2 SAMHD1 LRBA HIP1 DAZAP1 S100A6 SF3A1 QTRT1 TRIP12 RRBP1 SUGP2 EPS8L2 HDHD5 PRPS1 SLC33A1 DDAH2 DNAJB6 MYO1B CDC42BPB STK11IP DRG1 STRBP HMGCS1 CFL2 PSMD10 PFAS SBDS RDH11 RBPMS GOLT1B CRADD MRPS18C TIGAR ABCD3 TRMT10C PTK2 PSMB4 NDUFS1 YARS2 PDE12 NMD3 NDUFB1 PEF1 UQCC6 DR1 PPP2R5E GPI RPL13A CD276 GTPBP4 SHC1 GTF3C5 FNBP1L VRK1 DARS1 ADAR RPL12 CAPRIN1 TOMM70 SQSTM1 RPS27L CCT6A MAPK1 PSMC1 MRPL11 HDGFL2 CSK NUDCD1 DDRGK1 NASP ENAH RPS12 CNPY2 DPP3 SRSF6 MVP MARCKSL1 RBM4 NCAPD2 HNRNPK FLII DIDO1 TXNDC5 EMC1 TPI1 CAPNS1 CTSD ASH2L ABCF2 AIMP2 SF3B5 NHP2 PRMT5 NAGK PLBD2 NUTF2 PRDX6 PPP1R12A MAPRE1 LRSAM1 KCMF1 CHORDC1 RPL26 SPCS3 ARF1 GOLGA1 SRM DRC10 NAA25 RPL4 BLVRA PREP PDHB SSR1 TCF25 WDR26 RPL27A BSG AKAP8 HIBADH TMED9 DNAJA1 LAMP1 MUC5B JUP PHB2 PYGB GSTK1 PIGT JAGN1 RALY USP10 DARS2 TPP1 EIF4A3 RPS23 AGFG1 MVD TEX10 KHSRP SPTAN1 PPP1R3D RPRD1A SF3A3 PPM1G ELOB COPS5 STMN1 PODXL CD47 MICOS13 PQBP1 COPB1 CPNE1 ERLIN2 DNAJB1 TFRC PSME2 ACLY ARHGEF1 NT5C UBE2M MIX23 ADSS2 HAX1 FUBP3 RBM25 FERMT2 SUB1 ECI1 SAFB HIP1R MRPL55 SDC1 PTPRF DLAT CLTB DDX42 PRKAB1 CYB561 PCK2 DPP7 SEC13 PFN1 HDHD3 RSL1D1 CAP2 SNX1 LONP1 MPST MACROD1 NUDT16 RPS6KB1 PSMF1 MDH1 AP1G1 TOMM40 CSTF1 COXFA4 FAM50A TPR EXOSC5 RAD21 OS9 TMPO PLCB3 H1-3 HACD3 SAE1 HEXA SFXN1 ANP32A TIMCC NINJ1 CANX LARP4B AHSA1 H1-2 ABHD11 CCT5 EIF2S1 TRAP1 PTRH2 MTX2 SSR3 CLIC1 CLPX PTMA SPTBN2 SRI LYAR TIPRL ACTR1B VDAC2 MRPL50 UFM1 FAU IQGAP1 MRPL17 PPID ASNS SQLE MANSC4 GATA3 HSF1 PSMB5 HM13 DDX39B LAMTOR4 RPL15 PPA1 KRT18 GRN IARS2 COPE EIF2AK2 RPSA BPNT2 VKORC1L1 YWHAZ PFKP ETF1 GALNT3 THRAP3 RPL8 GPD2 ACAD9 STK24 LRPAP1 RTF1 ZYX CCDC124 KRT19 ARPC2 INPP4B NAP1L1 PDLIM5 RBBP4 SSBP1 PTGES3 SPCS2 HNRNPH2 EPB41L5 HDLBP RNPS1 NMT1 RPL21 HSDL2 RNH1 RPP25L NLN SUGT1 ALDOA PUM3 PGRMC2 RPL29 GNAI3 MYO5C CKB FKBP2 DPAGT1 PEA15 DHPS PPIH RACK1 UGGT1 NCAPH EPPK1 UBQLN1 LRRC59 RNPEP BAG5 COMMD3 EIF3B IARS1 VAC14 KRT2 FNTA PC ADGRG1 SF3B4 CNBP PLOD2 ANXA6 PURB RAB18 HNRNPH1 AK3 MAPK3 ATP6AP1 CAV1 PKP3 ITPRID2 DDX1 PFDN2 EEF1G VDAC1 PBK SHMT1 HMGB2 ARPC5L CLTC TECR ACAA2 PGD SF3B3 PRPF38B GPC6 ECHS1 MTHFD1 DUT CSNK2B HNRNPU RMDN1 FDXR LSM7 MTCH1 TXNRD1 DCTN4 DNAJC13 PTBP3 KPNB1 USO1 GANAB MRPL54 MRPS34 CARHSP1 INTS12 NUP85 PAICS GDI2 UCHL3 MCCC1 ATP6V1B2 VBP1 STXBP2 MT-ND2 SYVN1 ANO10 NAT10 GGH AKR1C2 CARM1 DCTN1 AGR2 HID1 NUP205 DDX5 TMEM109 AKR7A2 IRF3 HCFC1 CTSB RFC3 PFN2 PREB ANXA7 PYCARD MAT2A SEL1L RPS28 LETM1 ELOVL1 WDR5 BYSL RBBP5 SEMA3C SORD PSME1 PXDN SCO1 LSM14B VPS28 TCEAL4 MRPS7 ALDH18A1 HNRNPA0 MAP4 CDK5RAP3 FBXL6 ETFB NCOA5 ENY2 TMEM50A PAFAH1B3 NIF3L1 RPS7 NIPSNAP3A LGALS3 NPLOC4 MRPS26 PYM1 RPS10 ATP5PO ARRB1 ELMO3 CORO1B EIF6

Column: CC-053-C6CC08797C-s003.xlsx-R10K8_MDA-MB-231-Unnamed_13
Caption: Click here for additional data file
Genes (2222): PMM2 DRG1 CHTOP INF2 ARL1 TNPO2 MAPK1 CANX ARPC3 SUCLG1 SMCHD1 NPM3 AK1 HMGB3 DHPS RBM12 FIP1L1 COPE SAE1 NUP37 NT5DC1 DNAJB6 PGP MRPS27 ACTL6A DNAJC11 ACTR2 PTRH2 WASF2 AP1B1 PSMB6 CIAPIN1 CRYZL1 HNRNPA2B1 EDC3 LMNB1 HSPA8 RPL32 VBP1 PAIP2 ENOPH1 HNRNPA1 EIF3E TPM2 RPL3 PGRMC1 EIF2S3 ALDH1B1 CNN2 H1-10 DDX39B LARP4B FUS NPEPPS VPS33A PLS1 TMEM50A TECR ATP6V1B2 ACTG1 ELOB ERBIN ACTN1 WDR11 ATP1B1 PALS1 ESYT1 TUBB3 PVR TUBB SEC23A CAV2 PLP2 FKBP4 AIFM1 CD2BP2 PPIB ALDOC PGM3 SLC7A5 SRP68 CAD TIGAR SURF4 PSMA2 ELAC2 MRPL47 PSIP1 STXBP3 STAMBPL1 WDR43 ILF3 HIBADH FAM114A1 MCFD2 CALB2 WARS1 MYO5C ATXN10 DUSP3 PABPN1 SLK RPL37A EIF4G1 AGPAT1 CDC5L EIF4A1 PTMA OCIAD2 KRI1 CWC15 TXLNA MAP1S PPP1R7 PYCR1 NOC2L SOAT1 SEC61A1 PAK2 TIMM9 CD9 NCBP1 MARCKS RAB21 HNRNPF CDC42 TAPBP SCP2 PFDN2 RRM1 PRKCSH UBE2M SKA3 MYL9 ARCN1 EIF6 TAP2 NEDD4L PPP3CA CCT8 GSTM2 EEF1B2 ACAA1 PPP1R12A GIGYF2 YWHAZ HSPD1 ABCD3 SLC44A2 STAG2 HSPA1A PTDSS1 PSMB2 LYPLA2 TIMM8A PSAT1 NIBAN2 CLINT1 CNN3 ARF1 PCNP AKR1B1 SBDS SCRIB MYO1C ARHGEF1 GLRX3 STAM HP1BP3 ANAPC7 EEF1A1 CTNNBL1 GATD1 CIAO2B CAV1 MVB12A KATNAL2 RAB8A PRMT3 PAXX QSOX2 CPSF7 SFPQ TAF15 CBR1 CBFB DNAJB11 MT-CO2 PSMD2 PDHA1 EIF2B4 CALD1 KRT18 ERP44 H3C1 WFS1 PAFAH1B2 EEF1G PYGB SLC25A6 ACTR1A EIF1 ILK TRAPPC3 SPTBN1 SSR4 RPS24 NOP2 TM9SF2 TMED10 S100A10 TRMT61A CARM1 NSDHL NLE1 S100A11 SEC24B ZW10 NUCB2 NUP205 ATP5MK PTPMT1 EPS8L2 MLEC MYH9 USP14 NBAS NUP93 AP2M1 SPCS2 UBE2L6 POFUT1 EXOC8 HNRNPH2 ATP5MG NCAPG EIF3B RPL19 MSH6 MAP4 AIMP1 TMEM263 RRP15 PPM1F GAPDH CD58 PNP IDH3B PSMA6 EGFR MICOS13 GRWD1 TMA7 YWHAG FAM162A PCBP2 EIF2B3 H4C1 RANGAP1 PREP IFI16 MRTO4 PIN4 AP2B1 TIMP3 BAZ1B CCT2 UBE2Z DDX17 CD55 AARS1 FLII KIF2C PDLIM1 TCP1 DARS1 KPNA3 MAPRE1 NR2C2AP KRTCAP2 SMC2 PKM RBM3 SON DHCR7 CHCHD2 AHCTF1 NIF3L1 CTSC CAPN1 WDR18 GDI2 PRPF19 PRPF31 ITGB1 TMED9 PSMD5 PBK MOGS ARMC8 NIT2 CHML BKGD CHORDC1 VARS1 PARD3 MRPL38 RRAS2 DEK CSTF2 EIF4B RTN4 PSMB10 ESYT2 DERL1 LUC7L3 KHSRP ANKRD31 RPL12 ASPSCR1 SEC62 BOLA2 PMPCA SLC25A4 RACK1 NEDD8 DERA TUBB2A DNAJA2 IMPDH2 WDR77 CCAR2 PRKACG SKP1 RIC8A PDLIM2 VMP1 DHFR SRRT LRRC59 CORO1B CSRP1 MT-CO1 TFRC GALE SEC23B PBDC1 EIF3A FABP5 G3BP1 PSMA5 TACO1 DDX50 MMS19 RPL35 RPL35A TNS3 ATP5F1B ERLIN2 TCERG1 HDGF PALLD PRDX5 MCM2 RPN1 PSMD14 ADI1 ANP32B AP1M1 GABARAPL2 PAICS PHLDA1 IFT25 COL7A1 TARDBP MYH14 ASPH IFIT5 EIF3I TOR1AIP2 DECR1 CRK RNH1 STK24 RPL14 ARPC5L DR1 ATP6V1F PEA15 SP100 UMPS WDR12 GNPDA1 LDHA TCEA1 DIAPH3 VAT1 STX10 PSMD12 PLOD1 KRT1 TRAP1 NUDT21 RBM4 FADD RPL13A DSP RPS6KB1 CAND1 PSMA7 ALDH18A1 TK1 GSTO1 CAPZA2 RPL26 NELFB PGAM1 RPS27A DCTN5 MPRIP ATP5PO CAVIN1 PDCD6IP ANXA5 NUP107 PTK2 VAMP8 ACACA PNPO COPS6 PSMB5 ATOX1 MBNL1 NUP58 DRG2 MYO1B PGLS THRAP3 HDAC6 SERBP1 MCM6 PICALM ARHGDIA RPS5 SAMD9 YARS1 PPID PODXL SERPINB6 YWHAH DYNLRB1 NSF DYNC1LI1 DTYMK TIPRL SH3KBP1 RAD21 CD2AP METAP2 CHD4 RBM7 SRSF5 RHOG C19orf33 ATP6V1A LSM5 NCAPH UTS2 TAX1BP3 CS KDELR1 SEC24C GTF2F1 RPS12 SDAD1 DPP3 CSNK2B BUB3 NDUFV1 UNC45A HSPBP1 ATP5F1A DDAH1 MRPS28 OTUB1 G6PD NAA25 GNPNAT1 UPF1 PFDN1 HPRT1 FAM3C CNP SLC25A5 EPN3 HPCAL1 RPSA CLGN BRAT1 ITGA5 TCOF1 HMOX2 HNRNPA3 AP3D1 U2AF2 SNRPA1 PRPF4 SRSF1 SLTM RAB7A RPS13 FXR1 SRSF3 SLC25A24 CAST SF3B1 CUL4A CSNK2A2 TSLIG3A RTF2 SUCLA2 CAPN2 SLC29A1 TRMT112 RPS29 SH3GLB1 UAP1 UQCRC1 DLST TUBGCP2 MARCKSL1 DNAJB1 FASN NDFIP1 ACTR3 DBI RPL9 DNM1L EWSR1 CYB5R3 ERICH3 RGS10 LSM6 LSM4 TTC38 ZNF185 SRRM2 HMGA1 ALDH16A1 CCDC43 DYNLL2 CTTN FBP1 OXSR1 PSME1 GSTK1 SLC25A1 RPS9 ARF4 NIP7 MRPL44 ELAVL1 TUBB6 VCL ARPC1A OPTN MTDH SIN3A DHX38 NDUFS7 SNW1 ACO1 ENPP1 ODF2 DPYSL5 MCM3 SEPHS1 TPM4 NASP SFN EXOC5 SNRPA EIF4E ATP2B1 PHGDH GNAI3 CRYZ EBNA1BP2 USP5 COPA RPLP2 TMEM33 CMAS SDHA DHX15 TOR1AIP1 ORC3 UQCRC2 SLC2A1 UBASH3B DDRGK1 SF3A2 SUMF2 HNRNPAB ORC4 ACSL3 WDR1 PLS3 TPD52 ELOVL1 YTHDF2 U2SURP CSDE1 EIF2A PRXL2A DBNL APRT LRPPRC PSMD3 SPAG9 PUS7 IST1 PEPD EEF2 DHX9 ANXA11 CTH TPT1 ASNS P4HA1 ACOT7 DPYSL2 MT-ATP6 HSBP1 IDH2 HADHA XPOT CDK7 UBLCP1 MSRB3 PCBP1 FDX1 TTC1 MDH2 GFM1 MCTS1 PRDX4 SAP18 NPM1 H1-2 KCMF1 PGM1 RCN2 PSMD8 GBE1 MRPL13 SNRPD1 CROCC CDCP1 DDOST ERP29 MRPL14 PROSER2 GSR LSM7 SH3BGRL TOMM40 EIF3J RPS26 ADK IDH1 HLA-A HAT1 RAB18 HNRNPC TAF9 PFN2 GPS1 VPS26A PPM1G OSTC MOV10 OGFR EHD2 ACTB COPS7A EIF5A RHOC RBM39 OSTF1 WBP11 LSM2 NEDD4 HNRNPDL HNRNPU HSDL1 GART NAA15 PITRM1 CYRIB SCARB2 RAB6A PUM3 STX18 SOD2 EIF4A3 SPC24 KHDRBS1 RHEB CDC37 BAG2 TMED1 LIG1 EXOC1 PHF6 USP9X PGPEP1 UQCRQ PSMD1 EIF3G PRPF6 CTSD DDAH2 BZW1 THOP1 RHOA FKBP3 PRPF40A RPL4 HNRNPL ACTN4 SRP9 SUGT1 HADH WDR26 ARHGEF7 KTN1 TAGLN2 NUCB1 NAP1L1 DDX1 ARF5 CAB39 WDR36 EXOSC4 AHSG VIM LAMP1 AHNAK2 THYN1 SCAMP4 HSD17B12 PRPF3 GIPC1 PSMC2 GIPC2 CD63 DLD PTBP1 DIAPH1 CNOT1 ARHGAP29 PFAS AGR2 SGPL1 MRPS35 NPEPL1 NUP43 RAB11FIP5 PMVK CKAP5 ETF1 ARL2 PYCARD PSMA1 ALG1 SYPL1 COPS2 ZMPSTE24 CD151 SERPINB1 UTP14A NUDT16 CCT6A BYSL PTRHD1 IRGQ CD59 CIAO1 ERGIC1 PKN1 SQSTM1 ERO1A PRRC1 UBAP2L HMBS FERMT2 UQCRB NAPG TOMM22 USP7 NELFE YBX3 DPP9 PPP6R2 LAMTOR4 DIS3 TXNL1 THOC6 XPO7 SYNE1 CYFIP1 DAD1 TGOLN2 SPAG7 CD47 PRPF8 ETFB HSD17B11 SETD3 POLD1 IPO9 SLC38A2 DCTN4 NUTF2 C1QBP PSMC3 RTN1 GYS1 GBF1 CNIH1 BANF1 XRN2 RPRD1B UTP4 CUL1 SRP54 SRM RAI14 TJP1 ERLIN1 DNAAF5 ECI2 MRE11 FAM50A HINT2 MPDU1 GNAS SUMO1 SPTLC2 MPST COPB1 CLPX STAU1 CTNNA1 IAH1 TSSC4 EPRS1 TNFRSF10B NOLC1 TES PRMT1 SLC25A13 ANP32E LDHB UNC13D ENSA UBE2N PSMD11 CNPY2 MSH2 CAT SPCS1 UCHL5 ALDOA DUSP12 SRPRA IPO11 MAVS ZYX SNRPD2 UGGT1 KPNA1 ALB CSTB DCPS IGF2R NARS1 TGM2 C2orf72 ARHGEF2 H1-4 TOMM20 PRRC2A RBM42 CLTB PNN NCLN NRDC GSPT1 SCYL1 TOLLIP OSBPL3 KIF2A NUDCD1 VAC14 HCCS SMC4 NDUFA12 DUT IMMT GRB2 GPX1 KARS1 MVP NOL3 RANBP3 MACF1 RPL18 B2M FAU DLGAP5 TSN GMFB CKB RELA FARSA PRPSAP1 CAPZA1 NUP62 SNX1 CHMP2A SACM1L NXF1 ERH SMG9 NME2 GOSR2 PSAP SLC75A1 MRPL39 TEX10 TIMM44 SNRPF ATIC TTLL12 XTBD1 RAC2 SLC1A5 KCTD2 RRP12 SLC25A3 NEK7 ACAT2 PKP2 COX5B PAF1 PCYOX1 CBL PSME2 RPS15 CD81 CDV3 PPP1R9A FLNB MRPL37 PRKAR1A ENO2 MRPL28 ABAT HSDL2 PAPSS1 FKBP2 TMX1 PURB LRPAP1 SEH1L RPL27 ATAD3A ACSF3 FSCN1 THOC3 RPL34 EEF1D NAPA EZR NDRG1 ZFR ILKAP SART1 FUBP1 TIMM13 RPS23 MRPL17 PABPC1 FHL3 RAB1B NDUFA8 RAP1B MYL6 PRKAB1 TXNDC12 SMU1 SF3A1 KCTD12 ATP2A2 AP3B1 PIK3CA GNAI2 NEXN RAD23A HMGB2 GID8 MTREX PSMB1 GFUS TLN1 NAT10 LMAN1 PDCD11 PSMD6 PPP1CA RPL5 OGT APEX1 USO1 EPHX1 COX6B1 DNAJC7 RPS3 EDC4 AK2 DCXR RPL28 HNRNPK HSPA5 VASP NDUFAB1 IDE S100A16 AIMP2 CCT3 COMMD9 CPOX MTHFD1 SEC61B NT5E LARP4 HK1 PGRMC2 ALDH6A1 ERCC6L PRKAG1 RPL36 NPLOC4 LDLR JPT1 KRT2 PTGR2 RPLP0 TPI1 HEBP2 TKT UBR4 PXN ANXA1 RPL13 OGDH FXR2 POLR2E G3BP2 ECH1 CHMP3 SRP72 ARHGDIB CCDC6 RSL1D1 NAA38 RPL23A SCFD1 SLIRP PRKDC DYNLT1 SEC61G NUDCD3 UBA1 TMED4 CUL2 HTRA2 NUDT5 PPP1R8 MYG1 RPS8 PSME3 PRPF38B GOLT1B CACYBP RPS14 HNRNPH1 ARFRP1 MOB1A RPS20 SPC25 MRPS23 LGALS3 CUTA MYBBP1A GRSF1 CARHSP1 SRI PALM2AKAP2 PAGE5 COMT VPS29 TUBA1C MYH10 OAT VPS37B ALG13 ZNF207 MYOF IPO5 POR FEN1 PTMS DCTN2 VPS4B BCLAF1 ANXA6 MKI67 PFDN5 HACD3 ADH5 SH3BGRL3 KIF5B PDHB IFIT1 ETFA AHCY GLOD4 RBM8A PAFAH1B3 HSPA4 STAT1 ATP6V1C1 NHERF1 XRCC6 TAMM41 TMEM109 RDH11 THOC2 TXNDC5 DPAGT1 SDHC MCM5 PFDN4 NDUFS8 EEF1E1 MANF CAPRIN1 PACS1 CORO1C TJP2 EIF2B5 PFKP EIF5 DYNLL1 STMN1 PDE12 MGST1 LONP1 TMPO ARL6IP1 OCIAD1 PES1 CYC1 AKR1C3 VKORC1 LAMP2 PGAM5 MEAK7 PSMC4 SERPINB9 HDAC1 FAF2 NDUFS1 UGDH PLCH1 MMP14 PAIP1 PSMD10 EIF2AK2 MESD COX6C PPP2R5D ALDH9A1 SRP19 VDAC1 PUDP REXO2 NDUFB9 TRMT6 COPS3 WASHC4 TALDO1 CEP164 GLTP NAXE PPT1 GMPS SNRPC NDUFA13 SNED1 LUC7L2 FAM107B BASP1 PSMB8 LEMD3 CD74 SCAMP2 PHB2 RPL11 ASH2L PDIA6 PPP1CB CLIC1 KPNA6 TELO2 SLC38A1 SNX4 NIFK CAVIN3 GFPT1 NUBP2 SNRNP70 RPS2 HNRNPM DHX29 TPR PIGS NANS DDX18 LTA4H BCAP31 DCTN3 GET3 ELOC PSMC5 ALDH2 MORF4L1 AHNAK CASK SWAP70 NAMPT DYNC1H1 NME1 ALDH7A1 CCDC50 BPNT1 SAR1A TYMS ARPC1B HERC4 ZC3H4 CRKL NOSIP PEBP1 TNPO3 AP2S1 GOLGB1 MAP7D1 PCMT1 FKBP1A CAP2 STT3B HEBP1 P4HB COX4I1 CDK16 EIF3D RAC1 APOA1 SLC4A1AP GLS PPP1R18 TRIR TXN2 SCYL2 ILF2 RFC5 MAT2B GLB1 SSB DHX16 SNTB2 SSRP1 MALT1 RAD23B DDX47 NDUFS2 NRP1 AK4 DDX21 ARL3 SRSF9 LARS1 UBQLN2 SLC35B2 ECPAS ANXA7 LAMTOR1 LYAR RAB11B PLOD2 HDAC2 DKC1 TPM1 GUSB MVK TRIM28 FUBP3 PDXK RFC4 TRIM25 S100A2 MBD3 GTPBP4 SMS PDCD5 PLD3 SEC24A UCHL3 FTO HNRNPD CLTC PABPC4 OSBPL8 ATP5F1D DDX46 RAB5C LPCAT1 MRI1 NCAPD2 REEP5 RAVER1 RAPH1 LUC7L LYPLA1 SCRN1 UBE2E3 MRPL40 PRPS2 TSG101 RTCB UBA6 CLIC4 EIF2B2 RDX TUBAL3 EFHD2 PAPSS2 CCAR1 PRDX3 RPL7A PFDN6 CPSF2 MTCH2 GNG12 PWP2 TWF2 STK10 UBE2I NPC2 SF3B6 VAV2 ATP5PD ACSL4 RRP9 RBM28 DYNC1I2 HNRNPLL RABGGTA SCCPDH RAB5B SMN1 YIPF4 PC POLR2H SSR1 GOT1 POGLUT3 CAP1 UBE2T ATG4B TBCD CDC73 VAMP3 ATXN2L UQCRFS1 NDUFB11 RPS19 SLC3A2 MAP1B NUDC KLC1 LIMA1 BCAT1 APEH RPS27L KRT8 TSLIG3B RANBP2 FHOD1 UAP1L1 TXNRD1 RPL10 ARRB1 FOXRED1 CFL1 DNM2 TBC1D2 DCUN1D5 KRT19 ARGLU1 BLMH MYDGF RAB14 PIMREG SRPK1 ABHD10 PGK1 PTGES3 RPLP1 BAG6 PHLDA2 LOXL2 PRORP BSG SNRPD3 NUP85 BRIX1 EFTUD2 TAGLN GALNT2 FAM120A SAMHD1 COTL1 FARSB EPHA2 EPS15L1 ANP32A PRDX1 SUB1 PSMC6 COG3 QRICH1 ACTR1B BLVRA TSPO CDK5 SMC3 CSE1L UBE2L3 RASA1 XPO5 PSMG1 SAMM50 TBCA PSMB7 DDX3X ARPC4 GSDMD TXN ARAP1 TMED2 SSR3 ACAT1 TPM3 CBX3 OTUD6B ZNF622 PARP1 MRPL55 PTK7 DDX54 RPL31 DNAJA1 DTD1 GLUD1 DDB1 FLNC PPP1R10 VCP GON7 LBR PRDX6 PRIM2 PSMD9 MRPS9 VDAC2 CPNE1 IDH3A ESAM CHLSN PPP2CA ZC3H15 SPG21 GEMIN5 SNRNP200 FASTKD4 GLO1 RBM14 RBX1 ITGA2 CCDC124 DDX27 CIP2A ARHGAP18 MAD2L1 ELOVL5 HNRNPUL1 YWHAQ ACYP1 METTL3 STIP1 ABRACL MSN CNOT12 CDK1 RBM25 ITGB4 ABCF2 PSMB4 SNRPG KDM3B XRCC5 SPR NCAPG2 SLC25A11 NUP188 WDR82 HLA-B CPPED1 DDX20 SREK1 NUP133 NDUFA9 SEC23IP HSD17B4 GANAB COA3 AKAP8 NCKAP1 AHSA1 PLEC IARS2 PSMB3 SAAL1 LMO7 FADS1 NDUFV2 CAPG GRPEL1 DDX6 RUVBL2 GCN1 MATR3 ECE1 NUP50 RNPEP EHD4 AKAP9 FAH UFM1 PSMA4 ZMYM3 PDAP1 PPP2R1B ACO2 TFAM GPD2 PITPNB LGALS3BP PPIA NUMA1 SFXN1 HEATR1 GSDME DHX30 H3-3A DDX10 RPL24 HECTD1 EPB41L2 CHAMP1 GSTP1 TIAL1 UBL4A CEP170 HCFC1 AASDHPPT TMOD3 PDIA4 SLC39A7 HYI PPA1 NCSTN CNBP PHPT1 CMPK1 EMC3 RPS7 LSM14B SF3A3 DNMT1 MANSC4 PLIN3 CCT5 PCNA DSTN HSP90B1 GLRX CSTF1 ARPC5 TIMCC CPT1A CMC2 GNB4 TWF1 APBB1IP COPS4 MCM7 EIF4G2 TOMM34 NAP1L4 GNS FBP2 VPS35L RPL22 STOML2 NAE1 ITGB6 UQCRH YLPM1 MTHFD1L RAB35 PHF5A RCN1 NOC4L PPP1CC PSPH AP2A1 DPM3 U2AF1 ALYREF SNX3 GSTZ1 GSS MAGOHB YIPF2 RPS18 TRIO CAPNS1 NIT1 MBOAT7 PTPN1 CTBP1 RPL15 GRHPR PRKAA1 MIF EEA1 TMEM258 LMNA EHD1 SGTA SNX2 CENPB CLNS1A MYO18A JMJD6 GSTM3 NIPSNAP3A EIF2B1 CYP51A1 RPA3 UBA3 SUCLG2 GORASP2 CPSF6 NUDCD2 SRP14 ADAR RTN3 PRRC2C CUL3 ABI1 NUP214 UQCR10 MYADM TRIM23 IFIT3 TMEM43 VDAC3 EIF3K AAAS SF1 ERAP1 SYNCRIP POLE3 TMED5 EDF1 MAGT1 RPL30 SRSF7 PSPC1 RPN2 CBX1 PPP4R1 RPS28 ABCF3 CTNND1 SAFB EIF2S2 PSMD7 PKD1 RANBP1 TOP1 COX5A HDLBP TBCE TMCO1 CAPZB HK2 UROC1 VRK1 TMED7 RASEF ANLN PIN1 LSM3 PDCD10 RPS11 SSBP1 VAPA FDPS CKAP4 COX7A2 PPP6C TM9SF3 RNPS1 EBP STAT3 SUPT16H PARK7 RPS4X HYOU1 AGPS PDP1 GNE HARS1 TMEM167A ANXA3 PSMC1 PAFAH1B1 NDUFAF4 FNBP1 IGBP1 CHRAC1 GTF2H4 C8orf82 HLA-G MAT2A PATL1 PTGES PPP4C RPL29 SEC31A SCAF8 TAP1 SHMT2 FIS1 SNX6 RALY KPNB1 TPRKB FLNA S100A13 ATP1A1 RBCK1 PFN1 SYAP1 DPM1 CZIB PIGU PGD ATG9A COPB2 NOP58 UBQLN1 TRA2B PGM2 HSPB1 DNAJC9 TRIP10 PYCR2 NGDN PTPN11 GNB1 ALDH3A2 NRBP1 SET RAP1GDS1 RER1 EIF4A2 RPA1 RUVBL1 MAN2A1 ISG15 LGALS1 DCTD NAA20 ACIN1 RPL18A NHERF2 PIGT PRPS1 SDHB RBBP7 TPD52L2 UROD PSMA3 SOD1 RPS10 OGFOD1 DDX24 CCT7 RBBP5 HNRNPR EIF5B LASP1 ABCE1 CHERP CHMP4B NOP16 CCDC47 NACA RPL17 RETSAT PQBP1 DLAT UBA2 P3H1 ABCF1 TM9SF4 MAP2K1 IARS1 VPS35 RPL10A SLC7A1 FNTA CALU TIMM50 SF3B3 COPS5 LZIC RPL7 RPL6 EPN1 YKT6 MGST3 EXOSC7 NDUFS3 RPL38 SRRM1 COLGALT1 DENR CSNK2A1 RAN CHMP1A NAGK ANO10 NUCKS1 SMC1A ARHGAP1 FAM91A1 GNAQ DDX39A ZPR1 HEXB HSPE1 ACYP2 ANXA4 PDS5B YBX1 ADISSP UBE2K CFL2 TOP2A PNMA2 CARS1 TMEM165 RPS15A SMARCA5 YAP1 RPS6 HSD17B10 S100A4 UGP2 BTF3L4 PRP4K NHLRC2 F3 TARS1 PDIA3 RAB2A EIF2S1 LAP3 NUP160 SEC13 NSFL1C ALCAM PSMG2 IQGAP3 GSPT2 RPL21 CCN2 GNL3 OSGEP RPL7L1 CUL4B ATP1B3 PSMF1 PEF1 IPO4 SNRPE HSPA9 RPS21 MCM4 TUFM RBBP4 TOMM5 MRPS31 HSP90AB1 SART3 MRPS34 PPIL1 OSBP COPZ1 ITGA6 EIF4H CLIP1 ROCK2 COASY PDLIM5 ESD GNA11 TNPO1 ATG3 RPS27 SMAP1 LETM1 THEM6 H1-0 CORO7 CCN1 EIF3M CPNE3 TUBA4A BZW2 CTNNB1 DCPH1 DPY30 INTS12 MAPKAPK2 PPP6R3 MCAM RPL27A POLR1C DBN1 PUF60 KPNA4 SND1 PURA ENO1 ARFGAP1 BTF3 MAGOH SLC16A3 SPTAN1 CAVIN2 INTS3 BABAM2 FTH1 RCC2 PRKAR2A CSTF3 HDGFL2 PHB1 HGS AKR1A1 AFG3L2 WDR5 EXOSC9 ACBD3 RBM12B CTSB PRDX2 USP39 HMGB1 RO60 HNRNPA0 ACAA2 ADSS2 AP1G1 NSUN2 NT5C2 DST OLA1 EIF3F NUCLEOLIN GGCT UBE2C RBM17 SPCS3 KLC2 HUWE1 GOT2 BAX PPP2R1A CCT4 ARF6 HEATR3 CALR GMPR2 SEC22B GGT5 TRMT10B ACTR10 RAB10 ARPC2 ANXA2 POP1 NOC3L OGA VTA1 MDH1 NTMT1 ADSL ITGA3 RARS1 HSP90AA1 BCCIP RAB1A RTRAF GSN FH ARL6IP5 IPO7 CYCS HIGD2A UBXN1 RRM2 CAMK2D DDX5 PDYN MTPN PDCD6 CDK2 COPG1 KPNA2 VTN TGFB1I1 PAWR TMSB10 COPS8 COXFA4 AP1G2 LSS CISD2 LMNB2 UCK2 SARNP GNB2 NCEH1 MEA1 IQGAP1 RIF1 MRPS7 RPL8 ATP5F1C LMAN2 NOL6 ATP5PF MAPK15 LRRFIP1 BAG3 LACTB2 CD44 PCK2 TNFAIP8 HACL2 PSMD13 RPS16 PPAN CPD STRAP SF3B2 DHRS7B USP10 SRPRB ACOT9 NOP56 CRTAP TOMM70 TBC1D23 SRSF6 RAD50 NXN RPS25 RTCA HNRNPH3 GCLM IMPA1 TMEM205 ERGIC2 NAA50 PARVA AIP PACSIN2 TBCB GPI HSPH1 BID NONO EIF4EBP1 CNDP2 GOLGA2 NFU1 UFD1 ITPA RTTN SPATS2L AACS SFXN3 EMC1 ADRM1 CLTA PFKL EMD PDLIM7 PDCL3 PRMT5 PPP1R13L SERPINH1 GDI1 TXNDC17 HSPA4L SCO1 YWHAE S100A6 ECHS1 HINT1 XPO1 COPG2 CHCHD3 PPP5C DYNC1LI2 RPL23 CTPS1 UBL5 YWHAB FUCA1 PYGL PA2G4 RCC1 RRBP1 HADHB CYB5B DHX8 MRPL4 MAGED2 ZC3H14 ACLY DRAP1 LARP1 GCSH KIF11 RFC2 PRKCI GTF2I UBXN4 KRT7 H3C15 MAPK14 ACADVL ATL3 ACP1 PLAA RALA SH3GLB2 API5 PSMD4 DDX42 DIABLO CUL5 MRPS22 CIRBP RPS3A NDUFA6 STT3A RRS1 NHP2 LRRC47 PTPA NMT1 IKBIP NDUFAF2 HM13 TFG PPA2 FTSJ3
